Paper: PMC9490063
Gene lists read by software from the paper's tables and supplementary files (Rummagene). Names were converted to human gene symbols, whatever the organism studied; row order is not kept.

Column: 8976179.f2.doc-0-Genes
Caption: Table S1: details of alternative splicing data. Table S2: list of genes related to RNA modifications in TCGA database  Click here for additional data file
Genes (50): ADAR ADARB1 ADARB2 ALKBH1 ALKBH3 ALKBH5 CFI CLP1 CPSF1 CPSF2 CPSF3 CPSF4 CPSF6 CPSF7 CSTF1 CSTF2 CSTF3 FIP1L1 FMR1 FTO HNRNPA2B1 HNRNPC IGF2BP1 IGF2BP2 IGF2BP3 LRPPRC METTL14 METTL16 METTL3 NUDT21 PABPN1 PCF11 RBBP6 RBM15 RBM15B RBMX RRP8 SRSF2 TRMT10C TRMT6 TRMT61A TRMT61B WDR33 WTAP YTHDC1 YTHDC2 YTHDF1 YTHDF2 YTHDF3 ZC3H13
